Paper: PMC5216585
Source: Rummagene, which extracts columns of genes from supplementary tables. Genes are given as human symbols even where the study used another organism, and not in the table's order.

Column: 12864_2016_Article_3388.nxml--Gene_Symbol
Caption: across the leukocyte genome (Fig. 1). At the significance level of p < 0.05, 17**2**  Significantly differentially expressed genes in young endurance athletes as compared with non-athlete controlsSNORD14ECKS2SNORD4BHLA-DPB1ATP5G1DDTTMEM141BST2LSM3COX7BRPL10ARPL21HNRNPCMLLT4RPS27RPS19MRPL51FASTKD3RPLP0MIR15BUQCR10RAB33ARPL23EDF1RPL36ARPL31RPS18P9CD79BRPL6SEC61GSF3B5TPI1MRPL28ACOT13SNHG12C15orf57BEX4TMEM223PSMG3MZT2ALIPT1ATP5JHSF5CCDC72RPP21THYN1SNRPGC1orf220SSBP2DPY30COX4I1C14orf2C13orf27C6orf226NDUFA12MRPS11CCDC56NDUFA2PFDN1PDE6DSENP1MIFNCRNA00188MRPS33IFI27L2ATP5HZNF140ATP5F1SKP2ZNF786TUBB4QPIM2
Genes (64): ACOT13, AFDN, ATP5MC1, ATP5MJ, ATP5PB, ATP5PD, ATP5PF, BEX4, BST2, CCDC32, CD79B, CKS2, COA3, COX4I1, COX7B, DDT, DPY30, EDF1, FASTKD3, HLA-DPB1, HNRNPC, HSF5, IFI27L2, LIPT1, LSM3, MIF, MRPL28, MRPL51, MRPS11, MRPS33, MZT2A, NDUFA12, NDUFA2, PDE6D, PEX39, PFDN1, PIM2, PSMG3, RAB33A, RPL10A, RPL21, RPL23, RPL31, RPL36A, RPL6, RPLP0, RPP21, RPS19, RPS27, SEC61G, SENP1, SF3B5, SKP2, SNRPG, SSBP2, TEX30, THYN1, TMA7, TMEM141, TMEM223, TPI1, UQCR10, ZNF140, ZNF786
